Paper: PMC10582509
Gene lists read by software from the paper's tables and supplementary files (Rummagene). Names were converted to human gene symbols, whatever the organism studied; row order is not kept.

Column: main.nxml--Ensembl_ID
Caption: TPS of BC. The genetic information on the component genes was listed as follows (**Table 1**)  Genetic detail of the candidate genes in TPSPGK1TMEM31AFG1LWWOXSEPTIN1C3ORF14GPR137BZNF485ENO2PLXNB2SYT15BTBX2
Genes (12): AFG1L, CEP15, COIL, ENO2, GPR137B, PGK1, PLXNB2, SEPTIN1, SYT15B, TMEM31, WWOX, ZNF485

Column: main.nxml--Symbol
Genes (11): AFG1L, ENO2, GPR137B, PGK1, PLXNB2, SEPTIN1, SYT15B, TBX2, TMEM31, WWOX, ZNF485
